Paper: PMC10517956
Source: Rummagene, which extracts columns of genes from supplementary tables. Genes are given as human symbols even where the study used another organism, and not in the table's order.

Column: 41467_2023_41653_MOESM8_ESM.xlsx-LN229-Unnamed_3
Caption: early developmental stage samples (Fig. 3a, Supplementary Fig. 11, and Supplementary Data 3) and **4**  Supplementary Data 4
Genes (1836): A2M, AAMP, AARSD1, AASDH, AATF, ABCA13, ABCA2, ABCA5, ABCB7, ABCB8, ABCC1, ABCC4, ABCD3, ABHD2, ABHD8, ACACA, ACAD10, ACADVL, ACAP2, ACAT2, ACBD3, ACLY, ACOT8, ACSS1, ACSS2, ACTN1, ACTR1A, ACTR1B, ACTR3, ADAM12, ADAM15, ADAM17, ADAM19, ADAM9, ADAMTS9, ADARB1, ADCY3, ADCY6, ADD1, ADD3, ADIPOR2, ADISSP, ADRM1, ADSS2, AFAP1, AFAP1L2, AFDN, AFF4, AFG2A, AFG3L2, AGAP1, AGO1, AGPAT1, AGRN, AGTRAP, AHNAK, AHR, AIP, AKAP1, AKAP12, AKAP13, AKAP8, AKR7A2, AKT1, ALDH5A1, ALDH9A1, ALDOC, ALG12, ALG3, ALG8, ALKBH2, ALMS1, ALS2, AMACR, AMBRA1, AMMECR1L, AMOTL2, ANAPC1, ANAPC11, ANAPC5, ANKFY1, ANKH, ANKMY1, ANKRD10, ANKRD11, ANKRD13D, ANKRD17, ANKRD54, ANKRD9, ANKS1A, ANXA11, AP1B1, AP1G1, AP1M1, AP3B1, AP3D1, AP5B1, APEH, APEX2, APMAP, APP, AREL1, ARF4, ARFGAP1, ARFGEF1, ARFRP1, ARHGAP12, ARHGAP31, ARHGAP5, ARHGEF11, ARHGEF12, ARHGEF17, ARHGEF25, ARHGEF40, ARID1B, ARIH1, ARL16, ARL3, ARNT, ARNT2, ARPP19, ASB6, ASH1L, ASPHD1, ASXL1, ATG16L1, ATG2A, ATL3, ATOH8, ATP11B, ATP1A1, ATP1B1, ATP1B3, ATP2A2, ATP2B1, ATP2B4, ATP5F1B, ATP5F1E, ATP5MC1, ATP5MC2, ATP5PB, ATP6AP1, ATP8B2, ATP9A, ATPSCKMT, ATR, ATRN, ATXN1, ATXN10, ATXN1L, AUP1, AURKA, AXL, B4GALNT4, B4GALT2, B4GALT7, BABAM2, BACH1, BAG6, BAMBI, BARD1, BAZ2B, BCAM, BCAP31, BCL2L13, BCR, BCS1L, BET1L, BFAR, BICD2, BIN3, BIRC2, BIRC5, BIRC6, BLID, BLMH, BLTP1, BMP1, BMS1, BOD1L1, BRD2, BTAF1, BTBD3, BZW1, BZW2, C12orf57, C12orf75, C14orf119, C22orf39, C2CD3, C2orf15, C3, C6orf89, CABIN1, CAD, CADM1, CADM3, CAMSAP1, CAND1, CANT1, CANX, CAPN10, CAPN2, CASK, CASP8, CAT, CBARP, CBFB, CBS, CBX1, CBX2, CBX5, CC2D1B, CCDC142, CCDC40, CCDC51, CCDC57, CCDC6, CCDC71L, CCND1, CCNE2, CCNF, CCNG1, CCNL1, CCZ1B, CD109, CD2BP2, CD44, CD46, CD59, CD63, CD74, CD99L2, CDC20, CDC37, CDC42BPB, CDC50A, CDCA4, CDCA5, CDH2, CDK12, CDK5RAP3, CDK6, CDK9, CDKAL1, CDKN1B, CDV3, CEBPB, CELSR2, CENPE, CENPT, CEP170, CEP170B, CERCAM, CERK, CERS5, CFI, CFL1, CHD1, CHD1L, CHD3, CHD6, CHD7, CHFR, CHMP1A, CHPF2, CHRDL1, CHST11, CHST2, CHST3, CHST6, CHUK, CIAO1, CINP, CKAP4, CKAP5, CLCN3, CLDN12, CLIC4, CLN5, CLNS1A, CLPB, CLPTM1L, CLPX, CLTA, CLTC, CLUH, CMTM3, CNBP, CNIH4, CNOT1, CNP, CNST, CNTNAP1, COA1, COASY, COG5, COL12A1, COL16A1, COL18A1, COL4A1, COL4A5, COL8A1, COL9A1, COLGALT1, COMMD4, COPB1, COPB2, COPS6, COPS7A, COQ8A, COQ8B, COQ9, CORO1C, CPE, CPED1, CPNE1, CPSF1, CPT2, CREB3, CREBRF, CREBZF, CRIM1, CRIPT, CRK, CRLS1, CRTAP, CS, CSAD, CSF1, CSGALNACT1, CSNK1A1, CSNK1D, CSNK1E, CSPG4, CTBP1, CTBS, CTC1, CTDP1, CTDSP1, CTIF, CTNNA1, CTNNB1, CTPS1, CTSA, CTSB, CTSD, CTSF, CTSL, CTTN, CUEDC1, CUL3, CUL7, CUL9, CUX1, CYB561A3, CYB5R3, CYBRD1, DAAM2, DAGLB, DALRD3, DARS2, DBI, DBN1, DBNL, DCAF11, DCAF13, DCAF16, DCAF7, DCAF8, DCHS1, DCK, DCTN5, DDB1, DDB2, DDOST, DDR1, DDR2, DDX11, DDX17, DDX19A, DDX31, DDX3X, DDX46, DDX50, DDX56, DDX59, DEF8, DENND11, DENND4C, DENND5A, DENND5B, DESI1, DGKD, DGKQ, DGKZ, DHCR24, DHCR7, DHRS13, DHRS3, DHTKD1, DHX30, DHX33, DHX38, DHX57, DHX8, DIAPH3, DIRAS1, DIS3L, DLST, DMAC1, DMAC2, DMPK, DMWD, DNAAF9, DNAH9, DNAJC10, DNAJC13, DNAJC14, DNAJC21, DNAJC5, DNHD1, DNM1, DNTTIP2, DOCK4, DONSON, DOP1A, DPH6, DPH7, DPM3, DPP7, DPY19L1, DPY19L4, DPYD, DRG2, DROSHA, DSN1, DST, DTX3, DUSP3, DUSP6, DVL1, DVL2, DVL3, DYNC1H1, DYNC1LI2, DYNC2I2, DYRK1A, DYRK2, E2F1, EAF1, EARS2, EBP, ECE1, ECM1, EDC3, EDC4, EDEM1, EDEM2, EDIL3, EEF1B2, EEF1D, EEF2, EFTUD2, EIF1, EIF2D, EIF2S3, EIF3F, EIF3G, EIF4A1, EIF4E2, EIF5, ELAC2, ELMO2, ELMOD2, ELOVL5, ELP1, ELP2, ELP6, EMC1, EMC10, EMC7, EME2, EMG1, EMP3, ENAH, ENKD1, ENO1, ENSA, ENTPD4, EP400, EPB41L5, EPDR1, EPG5, EPHA3, EPHB4, EPN2, EPS8, ERBB3, ERCC3, ERGIC1, ERGIC2, ERGIC3, ERMP1, ERRFI1, ESYT1, ETF1, ETFB, ETV5, ETV6, EXOC7, EXOSC1, EXOSC2, EXOSC3, EXOSC9, EXTL1, F2R, FAABTP, FAAP100, FADS1, FADS2, FAHD2B, FAM107B, FAM111A, FAM120A, FAM168A, FAM168B, FAM174C, FAM185A, FAM193B, FAM199X, FAM32A, FAM78B, FANCA, FANCD2, FANCF, FARP1, FARP2, FASTKD4, FASTKD5, FAT1, FBN1, FBN2, FBRSL1, FBXL17, FBXL18, FBXL4, FBXL6, FBXO16, FBXO22, FBXO34, FBXO44, FBXO7, FBXW2, FBXW5, FEM1B, FEN1, FGD4, FKBP10, FKBP9, FLNA, FLNB, FLOT1, FN1, FOXJ3, FOXK1, FOXK2, FOXO3, FOXRED1, FOXRED2, FREM1, FREM2, FRMD5, FSTL1, FTSJ3, FUBP3, FURIN, FUS, G3BP2, GAA, GAB2, GAD1, GALK1, GALNS, GALT, GANAB, GAPDH, GAPVD1, GART, GAS7, GATAD2A, GATD1, GATD3, GBA1, GBP2, GCAT, GCN1, GDI2, GFM1, GFPT1, GFPT2, GGA2, GGCX, GHITM, GID8, GIGYF1, GINS1, GINS2, GIPC1, GLCE, GLE1, GLI3, GLI4, GLMP, GLO1, GLT8D1, GLTP, GLUD1, GLUL, GMFB, GNB4, GNB5, GNL3, GNL3L, GNPDA1, GOLGA2, GOLGA3, GOLGA8B, GOLIM4, GOLPH3, GON4L, GPAA1, GPALPP1, GPAT4, GPATCH2L, GPD1L, GPD2, GPR108, GPR176, GPSM1, GRAMD4, GRB10, GRB2, GRHPR, GRK6, GRN, GRSF1, GSPT1, GSTO1, GTF2H3, GTF2I, GTF3C1, GTF3C2, GTPBP2, GTPBP4, GTPBP6, H1-3, H3-3B, HAGHL, HCFC1, HDAC1, HDAC3, HDAC4, HDAC5, HDGF, HDLBP, HEATR1, HECTD1, HECTD4, HEG1, HELLS, HELZ2, HERC1, HERC2, HEXA, HEXB, HGS, HIBADH, HIF1A, HIKESHI, HIPK2, HIVEP3, HLA-A, HLA-DMA, HLA-DPB1, HLA-DQA1, HM13, HMCES, HMCN1, HMG20B, HMGA1, HNRNPA2B1, HNRNPD, HNRNPF, HNRNPH1, HNRNPK, HNRNPM, HNRNPU, HNRNPUL1, HP1BP3, HPS5, HR, HSD17B4, HSF2BP, HSP90B1, HSPA4, HSPA5, HSPD1, HSPG2, HTRA1, HTRA2, HTT, HUWE1, HYCC1, IARS1, IARS2, ICAM1, ICE1, ICMT, IDI1, IFT57, IGBP1, IGF1R, IGF2R, IGFBP3, IGFBP5, IGFBP6, IKBKB, IL15, IMMP2L, IMPDH2, INPP5F, INSIG1, INTS1, INTS10, INTS15, INTS5, IPO5, IPO9, IRAK1, IRF7, IRGQ, IST1, ITGA3, ITGA4, ITGA6, ITGA9, ITGB1, ITGB1BP1, ITGB3, ITGB8, ITIH6, ITPKB, ITPR2, IVNS1ABP, JAK1, JARID2, JMJD6, JOSD1, JPT1, JRK, KANSL3, KANTR, KAT2A, KAT2B, KAT7, KCNS3, KCTD20, KDM1A, KDM4B, KDM4C, KDM5A, KDM5B, KDM5C, KHNYN, KHSRP, KIAA0319L, KIAA0513, KIAA1549L, KIF13A, KIF20A, KIF3B, KIF5B, KIRREL1, KITLG, KLHDC3, KLHL36, KMT2C, KMT2D, KNOP1, KNSTRN, KPNA2, KPNB1, KXD1, KYAT1, L3MBTL2, LAMA4, LAMA5, LAMB1, LAMB2, LAMC1, LAMP2, LAMTOR3, LAP3, LARP1, LARP4, LARS1, LAS1L, LASP1, LATS2, LDLR, LEPROT, LETM1, LGALS3BP, LHFPL2, LIPA, LMAN1, LMAN2, LMNB2, LNPEP, LONP2, LOXL2, LPGAT1, LPP, LRCH3, LRP1, LRP11, LRP5, LRP6, LRWD1, LSAMP, LTB4R2, LTBP3, LTBR, LTN1, LUZP1, LYPLAL1, LYST, LZTR1, LZTS1, LZTS2, MACF1, MAD2L2, MAFG, MAGEA3, MAGEA6, MAGEF1, MAGT1, MAK16, MAN1A2, MAN1B1, MAN2A2, MAN2C1, MANBA, MANBAL, MAP2, MAP3K1, MAP3K2, MAP3K20, MAP3K3, MAP4K2, MAPK1, MAPK11, MAPK12, MAPK14, MAPK8IP3, MAPKAPK2, MAPKBP1, MARCKS, MARCKSL1, MARS2, MAVS, MAZ, MCAM, MCC, MCCC2, MCFD2, MCM3, MCM3AP, MCM7, MCM8, MCMBP, MDH1, MDH2, MDM2, MDM4, MED12, MED15, MED20, MED25, MED4, MEGF8, METAP1, METRN, MFGE8, MFN1, MFN2, MFSD1, MFSD12, MGA, MGAT2, MIB1, MICAL3, MICALL2, MIDEAS, MINDY3, MKNK2, MLEC, MLLT1, MLLT3, MLLT6, MLYCD, MMAB, MMADHC, MMP16, MMS19, MOB2, MOGS, MORC4, MOSMO, MPDZ, MPHOSPH9, MPRIP, MPST, MPZL1, MRC2, MRI1, MRPL32, MRPL33, MRPL42, MRPS12, MRPS2, MRPS25, MRPS26, MRPS5, MRRF, MSI2, MSRB3, MTAP, MTFMT, MTHFD1L, MTMR1, MTMR12, MTMR3, MTMR4, MTMR6, MTOR, MTPN, MTR, MTSS2, MUL1, MUS81, MVD, MXD3, MYCBP2, MYCN, MYL12A, MYLIP, MYO10, MYO18A, MYO19, MYO1C, MYO5A, MYO9A, MYSM1, MZF1, NACA, NACC1, NADSYN1, NAE1, NAGA, NAGLU, NANP, NANS, NAP1L1, NAP1L4, NARF, NBAS, NCAPD2, NCAPD3, NCBP2, NCDN, NCK1, NCK2, NCOR1, NCS1, NCSTN, NDUFA10, NDUFAB1, NDUFB7, NDUFS1, NDUFS3, NECAP2, NECTIN1, NECTIN2, NECTIN3, NEK6, NELFB, NENF, NES, NEU1, NEU3, NF1, NF2, NFE2L3, NFKB1, NFYA, NHP2, NID1, NID2, NIF3L1, NIFK, NIN, NISCH, NIT1, NKTR, NLGN1, NMD3, NME1-NME2, NOC2L, NOD1, NOL6, NOP14, NOP56, NOP9, NOTCH1, NOTCH2, NPIPA7, NPIPB5, NPLOC4, NPW, NR1D2, NR4A1, NRCAM, NRDE2, NRF1, NSD1, NSF, NSMCE1, NSUN2, NT5DC2, NT5E, NUDT21, NUDT22, NUMA1, NUP133, NUP43, NUP50, OAT, OBSCN, ODF2L, OGA, OGFOD3, OGT, OLA1, OPHN1, OS9, OSBPL8, OSBPL9, OSGEP, OSMR, OTUD6B, OTULIN, OVCA2, OXA1L, OXLD1, P3H1, P3H3, P4HB, PAAF1, PABPC1, PABPC1L, PABPC4, PACS2, PAFAH1B2, PAICS, PAK1, PAM, PAN2, PANK3, PAPSS2, PAQR4, PAQR6, PARP14, PC, PCBP2, PCDHB13, PCDHB8, PCMTD2, PCNX1, PCNX2, PCNX3, PCSK7, PCTP, PDCD11, PDE10A, PDE12, PDGFA, PDGFC, PDIA3, PDP2, PDPR, PEAK1, PEDS1, PEG10, PEG3, PELO, PER3, PEX26, PGAP4, PGGT1B, PGS1, PHB2, PHC2, PHF12, PHF14, PHF19, PHF8, PHKA1, PI4KA, PI4KB, PICALM, PIDD1, PIEZO1, PIGG, PIGN, PIGO, PIGQ, PIK3CB, PIK3R2, PIK3R4, PIKFYVE, PILRB, PIP4K2B, PKD1, PKD2, PKN1, PKP4, PLA2G4A, PLAT, PLBD2, PLCE1, PLCG1, PLD3, PLIN3, PLK1, PLK2, PLOD1, PLOD2, PLOD3, PLP1, PLTP, PLXNB1, PLXNB2, PLXNB3, PLXND1, PNKD, PNKP, PNPLA2, PNPLA6, PNPLA8, PODXL, POFUT1, POFUT2, POFUT4, POGK, POLD2, POLDIP3, POLE, POLG, POLM, POLR1B, POLR1C, POLR1E, POLR2A, POLR2F, POLR3E, POLRMT, POM121C, POMGNT1, POMK, PPAT, PPFIA1, PPFIBP1, PPIF, PPIL2, PPIP5K1, PPIP5K2, PPM1A, PPM1F, PPME1, PPOX, PPP1CB, PPP1R15B, PPP2R1A, PPP2R3B, PPP2R5D, PPP3CB, PPP4C, PPP4R4, PPP6R2, PPRC1, PPWD1, PRCC, PRDM15, PRDX4, PREB, PRICKLE4, PRIM2, PRKAA1, PRKAR1A, PRKAR2A, PRKCE, PRKD3, PRMT1, PRNP, PRPF31, PRPF4, PRPF6, PRPS2, PRR7, PRRC2A, PRRC2B, PRRC2C, PSAP, PSMA7, PSMB4, PSMB6, PSMB7, PSMC2, PSMC6, PSMD10, PSMD2, PSMD3, PSMD7, PSME1, PSME4, PTAR1, PTCD3, PTDSS1, PTGES2, PTGES3, PTGES3L-AARSD1, PTGFRN, PTGR1, PTK7, PTPA, PTPN11, PTPN14, PTPRF, PTPRJ, PTPRS, PTPRU, PTPRZ1, PTRHD1, PTTG1, PUM2, PWP2, PXDN, PYCR1, PYGB, PYGO1, PYROXD2, QSOX1, QTRT1, RAB14, RAB21, RAB28, RAB3GAP2, RAB6A, RABEP1, RABGGTB, RABL6, RAD52, RAI1, RALGAPB, RALGDS, RALY, RAMAC, RAN, RANBP2, RAP1GDS1, RAP2A, RARS2, RASA1, RBBP4, RBBP9, RBFOX2, RBIS, RBL2, RBM10, RBM19, RBM26, RBM3, RBM39, RBM4, RC3H1, RCBTB1, RCC2, RCN1, RECQL5, RELL1, RELT, REPIN1, RER1, REST, RETREG3, RFC3, RFNG, RFT1, RFWD3, RGL2, RHOBTB3, RHOQ, RICTOR, RIN1, RNF123, RNF145, RNF150, RNF152, RNF213, RNF24, RNF31, RNF41, RNF5, RNF7, RNFT1, RNGTT, RO60, ROBO1, RPA1, RPL10, RPL12, RPL13, RPL13A, RPL14, RPL18A, RPL19, RPL23, RPL3, RPL41, RPL9, RPLP0, RPRD1A, RPRD1B, RPS20, RPS23, RPS29, RPS3, RPS5, RPS6KB2, RPS9, RPSA, RPTOR, RPUSD3, RRBP1, RREB1, RRM1, RRP12, RRP7A, RSRC2, RTEL1, RTF2, RTN3, S1PR2, SACS, SAMD1, SAMD4B, SAMD8, SART3, SAT2, SBF1, SCAMP2, SCARB1, SCARF2, SCCPDH, SCD, SCO1, SCRN1, SDAD1, SDC3, SDC4, SDF4, SDHA, SDHB, SEC16A, SEC24A, SEC61A1, SEC62, SECTM1, SELENON, SELENOO, SEMA4F, SEMA5A, SENP5, SERBP1, SERINC3, SERP1, SETD2, SETD5, SETDB1, SETX, SEZ6L2, SF1, SF3B1, SFSWAP, SFT2D2, SFT2D3, SGCE, SGSH, SGSM2, SGSM3, SH3BP1, SH3PXD2B, SHF, SHISA5, SHMT1, SHMT2, SHPK, SHROOM4, SHTN1, SIVA1, SKIC2, SKP1, SKP2, SLAIN1, SLC11A2, SLC20A1, SLC22A17, SLC23A2, SLC25A10, SLC25A25, SLC25A39, SLC25A43, SLC25A5, SLC25A6, SLC26A2, SLC27A4, SLC2A1, SLC2A13, SLC35A4, SLC35B4, SLC37A3, SLC39A1, SLC39A14, SLC39A6, SLC41A1, SLC43A3, SLC5A3, SLC5A6, SLC61A1, SLC66A2, SLC75A1, SLC7A5, SLTM, SMAD2, SMAD3, SMAD5, SMAD6, SMAD7, SMARCA2, SMARCA5, SMC3, SMG1, SMG7, SMIM12, SMIM7, SMO, SMPD4, SMS, SMTN, SMYD3, SMYD5, SNAPC4, SNED1, SNRNP200, SNRNP40, SNRNP70, SNTA1, SNTB2, SNX1, SNX13, SNX14, SNX7, SON, SORT1, SP100, SP3, SPAG9, SPARC, SPATA20, SPATA2L, SPEN, SPG21, SPG7, SPICE1, SPIDR, SPIN1, SPRING1, SPRY4, SPTAN1, SPTBN1, SPTBN2, SPTLC1, SREBF1, SREBF2, SRGAP2B, SRPX, SRRD, SRRT, SRSF2, SRSF6, SRSF8, SSBP1, SSH1, SSU72, ST3GAL6, STARD13, STARD7, STARD9, STAU1, STK11, STK11IP, STK25, STK36, STK4, STMN3, STON1, STRA6, STT3A, STT3B, STX10, STX16, STX6, SUDS3, SUMF1, SUMF2, SUN1, SUN2, SUPV3L1, SYMPK, SYNE2, SYNE3, SYNM, SYS1, SZRD1, TACC3, TAF1, TANC1, TANC2, TAP1, TARBP1, TASP1, TBC1D16, TBC1D8, TBC1D9B, TBL1XR1, TBL2, TBL3, TBX2, TCAF1, TCF25, TCOF1, TCTN3, TEAD1, TECPR1, TENM1, TENM3, TENT4A, TEP1, TET3, TEX10, TF, TFRC, TGFBI, TGFBR1, TGFBR2, TGFBRAP1, TGM2, THADA, THAP4, THAP7, THBS2, THBS3, THOP1, TIA1, TICAM2, TIMCC, TIMELESS, TIMM29, TIMP2, TINF2, TKT, TLE1, TLN1, TLN2, TM2D1, TM9SF2, TM9SF3, TMBIM1, TMED3, TMEM106B, TMEM106C, TMEM129, TMEM132A, TMEM158, TMEM164, TMEM167A, TMEM219, TMEM248, TMEM250, TMEM259, TMEM39A, TMEM43, TMEM63A, TMEM63B, TMEM68, TMEM87B, TMEM9, TMEM98, TMPO, TMX2, TNC, TNFRSF10B, TNIP2, TNPO1, TNPO2, TNS3, TOMM20, TOMM22, TOP1MT, TOP2B, TOP3A, TOR1AIP2, TP53, TP53BP1, TPGS2, TPM3, TPR, TRA2B, TRAF2, TRAF4, TRAF7, TRAFD1, TRAPPC11, TRIB3, TRIM11, TRIM2, TRIM24, TRIM25, TRIM27, TRIM28, TRIM37, TRIM44, TRIM9, TRIO, TRIP10, TRIP11, TRIP12, TRMT1, TRMT2A, TRMT6, TRPM7, TRPT1, TRRAP, TSC2, TSEN54, TSPAN13, TSR1, TTC14, TTC19, TTC27, TTC28, TTPAL, TTYH3, TUBGCP2, TUBGCP6, TULP4, TUSC3, TWF1, TXLNA, TXNRD2, TYSND1, U2AF2, UBA1, UBA52, UBALD2, UBB, UBE2G1, UBE2G2, UBE2H, UBE3A, UBE3C, UBL4A, UBL7, UBN1, UBR4, UBR5, UBTD2, UBXN2B, UBXN7, UCHL5, UCK1, UCK2, UCKL1, UFD1, UGCG, UGGT1, UHRF2, ULK3, UNC13B, UNC50, UQCRC2, URB1, URI1, URM1, USP1, USP13, USP15, USP22, USP24, USP33, USP34, USP36, USP48, USP9X, VAMP3, VARS1, VCAN, VCF1, VCL, VDAC1, VEGFB, VEZF1, VIM, VPS13C, VPS18, VPS26B, VPS26C, VPS53, VPS8, WARS1, WBP2, WDFY1, WDFY3, WDR1, WDR11, WDR12, WDR18, WDR26, WDR27, WDR3, WDR36, WDR54, WDR73, WDR74, WDR75, WDR77, WDR90, WDTC1, WIPI1, WIZ, WSB1, WSB2, WWP2, WWTR1, XIAP, XPNPEP3, XPO6, XPR1, XYLT2, YAP1, YEATS2, YES1, YIF1A, YTHDC2, YTHDF2, YWHAB, YWHAQ, YY1, YY1AP1, ZBED1, ZBTB10, ZBTB20, ZBTB37, ZBTB39, ZBTB40, ZBTB7A, ZC3H11A, ZC3H6, ZC3H7A, ZCCHC24, ZDHHC3, ZDHHC8, ZDHHC9, ZEB2, ZER1, ZFP62, ZFP90, ZFPL1, ZFX, ZFYVE16, ZKSCAN1, ZMAT3, ZMAT5, ZMPSTE24, ZMYM4, ZNF208, ZNF212, ZNF217, ZNF250, ZNF264, ZNF276, ZNF394, ZNF397, ZNF428, ZNF460, ZNF462, ZNF514, ZNF521, ZNF532, ZNF551, ZNF568, ZNF638, ZNF668, ZNF672, ZNF687, ZNF692, ZNF697, ZNF74, ZNF783, ZNFX1, ZSWIM4, ZYG11B, ZZEF1, ZZZ3
